Paper: PMC8370985
Source: Rummagene, which extracts columns of genes from supplementary tables. Genes are given as human symbols even where the study used another organism, and not in the table's order.

Column: 41598_2021_Article_96373.nxml--Gene_symbol; 41598_2021_Article_96373.nxml--Ensemble_ID
Caption: signature was developed with five PIRMGs, namely FPR1, CIITA, KLRC1, TNFRSF6B, and WFIKKN1 (Table **2**)  Information of the five PIRMGs in the signatureENSG00000171051ENSG00000179583ENSG00000134545ENSG00000243509ENSG00000127578
Genes (5): WFIKKN1, FPR1, KLRC1, TNFRSF6B, CIITA
